Paper: PMC3800005
Source: Rummagene, which extracts columns of genes from supplementary tables. Genes are given as human symbols even where the study used another organism, and not in the table's order.

Column: v1.xml-Table_2-Transcripts
Genes (6): FYB1 KREMEN1 NDUFS8 PAK4 SERPINA3 TNFRSF10D
